Paper: PMC4771175 (part 6 of 21)
Source: Rummagene, which extracts columns of genes from supplementary tables. Genes are given as human symbols even where the study used another organism, and not in the table's order.

Column: pcbi.1004765.s016.xlsx-A_Reactome_gene_lists-NUP62
Genes (484): ABCC9, ABCD1, ABHD4, ACER3, ACSBG2, ADAMTS6, ADCY10, ADORA2B, ADRA2C, AGO3, AGPAT3, AGTR2, AKT1, AKT2, ALDH2, ALG1, ANGPT1, ANP32A, AP1S3, AP2A2, AP2M1, APH1B, APOB, AREG, ARHGAP22, ARHGAP33, ASB9, ASNS, ATG4C, ATP13A4, ATP2C2, ATP6V1E1, AVPR1B, B2M, B3GNT2, B4GALT3, BAD, BARD1, BCHE, BET1, BMP7, BTC, BUB1B, C5AR1, CACNB3, CAMK2D, CAMK2G, CASP9, CBL, CC2D2A, CCL11, CCNA1, CCNT2, CCR7, CCT5, CD14, CD19, CD63, CD80, CD8B, CDC26, CDC27, CDC42, CDC73, CDH6, CDK1, CENPC, CENPF, CENPP, CENPQ, CEP152, CEP78, CEP83, CHPF2, CLASP1, CLCN2, CLDN11, CLDN15, CLOCK, CLVS1, CNIH1, CNTRL, COL15A1, COL28A1, COL2A1, COL6A6, COX5A, COX6B1, COX7B, CR1, CRHR1, CRLS1, CSF2RB, CSNK1E, CSNK1G2, CTSH, CUL1, CUL3, CXXC4, CYP1B1, CYP2J2, CYP7A1, CYP8B1, CYSLTR2, DAB2IP, DCTD, DEFB123, DEFB130A, DGAT2, DNM1, DOCK2, DPYSL2, DSE, DTX2, DUSP1, DUSP10, DUSP16, DUSP3, DYNLL2, EFCAB7, EHD1, EHMT2, EIF2AK3, EIF3G, EIF4H, ELMO2, ELOVL4, EPHA5, ERBB3, ERCC4, EXO1, EXOC3, EXOC4, EXOSC3, FABP3, FBXW11, FCER1G, FCGR1A, FGD2, FGF1, FGF10, FGF19, FGF6, FGF8, FGF9, FGFR4, FLVCR1, FOS, FRS2, FURIN, FZD6, FZD9, GABRR3, GAK, GALNT5, GBP1, GDNF, GINS2, GJD4, GLYATL2, GML, GMPPB, GNAQ, GNB1, GNB3, GNB4, GNB5, GNG13, GNG3, GNG4, GNG8, GNGT1, GNGT2, GNS, GOSR2, GSR, GSTO1, GSTP1, GTF2A2, GTF2F2, GTF2H1, GTF2H3, GTF3C4, H1-5, H2AC1, H2AC14, H2AC18, H2AC20, H2AC25, H2AC6, H2AC7, H2AX, H2BC11, H2BC12, H2BC12L, H2BC14, H2BC15, H2BC17, H2BC21, H2BC26, H2BC3, H2BC5, H3C1, H3C15, HDAC1, HDAC5, HELZ2, HEXB, HEY2, HK3, HLA-DRB1, HLA-DRB4, HNRNPA0, HNRNPA2B1, HPSE2, HSPA14, HTR1E, HYOU1, ICAM1, ICAM3, IFNA4, IFT88, IGLL5, IKBKE, IL2RA, IRAK2, IRAK4, ISY1, ITGB3BP, ITGB6, ITPR1, ITPR2, JUN, KALRN, KAT5, KCNA5, KCNH2, KCNJ4, KDELR3, KIFAP3, KMO, KNL1, LAMC3, LCK, LHB, LMNA, LOXL3, LRP1, MAD2L1, MAML2, MAP2K1, MAP2K4, MAP2K7, MAPK1, MAPK10, MAPK14, MAPK3, MARK3, MCF2, MCM4, MED11, MEFV, MLST8, MMP10, MMP12, MRPL3, MRPL30, MRPL32, MT-ND1, MTRR, MVK, MYH11, MYH8, MYL12B, NAPB, NCALD, NCF1, NEFL, NELFCD, NFKB1, NFYB, NPAS2, NR1D1, NR3C2, NSF, NT5C2, NUP153, NUP188, NUP210, NUP214, NUP35, NUP54, NUP58, NUP85, NUP88, NUP98, NXF1, OCRL, ODC1, OR10H5, ORC3, PAK2, PARD6A, PARN, PARP2, PARS2, PAX6, PBRM1, PDE1A, PDK1, PDK3, PDYN, PELI1, PFDN1, PFDN2, PICK1, PIK3C3, PIK3CA, PIP4K2B, PLD1, PLEC, PLG, PLTP, PMM1, POFUT2, POLD4, POLE, POLE2, POLG2, POLR1A, POLR1C, POLR2D, POLR2E, POLR2H, POLR2I, POLR2J, POLR3F, POLR3K, POT1, PPP2CB, PPP2R1A, PPP2R3B, PPP2R5C, PPP2R5E, PPP3CC, PRCP, PRELP, PRIM1, PRKACA, PRKACG, PRKAR1A, PRKAR2A, PRKCD, PRKCG, PRKCQ, PRLR, PSENEN, PSIP1, PSMA1, PSMA2, PSMA4, PSMA6, PSMA7, PSMA8, PSMB1, PSMB11, PSMB2, PSMB3, PSMB5, PSMB6, PSMB7, PSMB8, PSMB9, PSMC1, PSMC2, PSMC3, PSMC4, PSMC5, PSMC6, PSMD1, PTK2, PVR, RACGAP1, RAD1, RAN, RANBP2, RAPGEF3, RBBP8, RFC1, RFC2, RFC3, RFC4, RHEB, RICTOR, RNF111, RNGTT, RPA1, RPA2, RPL11, RPL12, RPL19, RPL22, RPL23A, RPL26L1, RPL27, RPL29, RPL3, RPS12, RPS13, RPS19, RPS27A, RPS6, RPS6KA1, RRAS, RUVBL2, RXRA, SDC1, SEC24C, SEMA4D, SETD2, SF3B3, SGPP1, SHARPIN, SIKE1, SLC18A3, SLC20A2, SLC22A12, SLC25A10, SLC25A12, SLC27A5, SLC34A1, SLC35D1, SLC3A1, SLC6A5, SLC7A5, SLIT1, SLX1A, SLX4, SMAD4, SNRPF, SOS1, SOX7, SPRTN, SPRY2, SPTBN2, SRC, SRSF5, ST3GAL4, ST6GALNAC6, STAT5B, SUPT5H, TAB1, TAB3, TAF1C, TAS2R39, TBP, TCEA1, TCF12, TCIRG1, TCP1, TDRD6, TGFB1, TGIF2, TGS1, TNFRSF21, TNNT2, TNRC6B, TRAF2, TRMT11, TRPC7, TSC1, TSPOAP1, TXNRD1, UBA52, UBA7, UBB, UBC, USP1, VAMP1, VBP1, VCL, VEGFD, VPS4B, VWF

Column: pcbi.1004765.s016.xlsx-A_Reactome_gene_lists-NUP85
Genes (476): ABCD1, ABCD2, ABHD5, ACHE, ACSF2, ADAMTS7, ADCY2, ADORA3, ADRB1, AGO4, AGPAT4, AKT1S1, AKT3, ALDH3A1, ALG10, ANGPTL4, ANXA1, AP2A1, AP2B1, AP2S1, APEH, APP, ARAF, ARF1, ARHGAP23, ARHGAP35, ASPA, ATG4D, ATG7, ATP13A5, ATP4A, ATP6V1E2, AVPR2, B3GNT3, B4GALT4, BAD, BCAR1, BIRC5, BLOC1S1, BRAF, BSG, BUB3, CACFD1, CALM1, CAMK2G, CASR, CCL16, CCNA2, CCP110, CCR5, CCR8, CCT8, CD14, CD27, CD28, CD86, CD9, CD96, CDC20, CDC27, CDH1, CDH5, CDH7, CDK2, CDK7, CENPE, CENPH, CENPQ, CENPT, CEP164, CEP89, CETN2, CHD8, CHRM3, CHST1, CLCN3, CLDN12, CLDN16, CLVS2, CNIH2, CNKSR1, CNTRL, COL16A1, COL2A1, COL3A1, COL7A1, COPRS, COX5B, COX6C, COX7C, CPSF6, CRHR2, CRP, CSK, CTSA, CTSK, CYP21A2, CYP2R1, DAB2IP, DACT1, DAGLA, DBF4, DCTN1, DEFB124, DEFB131A, DGAT1, DGUOK, DLG4, DPEP1, DSEL, DTX4, DUSP10, DUSP16, DUSP2, DUSP4, DYNLT2, EFNA1, EGFR, EHD2, EIF2S1, EIF3H, EIF5, ELL, ELMO1, ELOC, ELOVL5, EP300, EPHA6, ERBB4, ERCC5, ERLEC1, EXOC4, EXOC5, EXOSC4, EYA1, FABP4, FCGR1A, FCGR2A, FGD3, FGF10, FGF16, FGF2, FGF7, FGF9, FGFR1, FLNA, FN1, FOS, FTH1, FZD7, FZR1, GAB1, GABARAP, GALNT6, GAS6, GBP2, GCG, GFRA1, GINS3, GLYATL3, GNAI1, GNAS, GNB2, GNB4, GNB5, GNE, GNG2, GNG4, GNG5, GNGT1, GNGT2, GRIA1, GSK3B, GSTO2, GSTT1, GTF2B, GTF2H1, GTF2H2, GTF2H4, GTF3C5, GUCY1A2, H1-2, H2AC14, H2AC20, H2AC4, H2AC7, H2BC1, H2BC12, H2BC12L, H2BC13, H2BC15, H2BC17, H2BC21, H2BC26, H2BC5, H2BC9, H3C1, H3C15, H4C1, HDAC2, HDAC6, HERC2, HEYL, HGS, HIF1A, HIP1R, HLA-DRB3, HLA-DRB5, HNRNPA1, HNRNPA3, HS2ST1, HSPA1A, HTR1F, ICAM2, IFNA5, IGL, IKBKB, IKBKG, IL2RB, INTU, IRF3, ITPR1, ITPR2, ITPR3, ITSN1, JAK2, JUN, KCNA6, KCNH3, KCNJ5, KLHDC3, KYNU, LAMA1, LAMTOR1, LCP2, LIG4, LIMK1, LOXL4, LRP10, LRP2, MALT1, MAML3, MAP2K1, MAP2K3, MAP2K6, MAP3K7, MAPK11, MAPK3, MCF2L, MCM5, MDH1, MED12, MMP13, MMP2, MMUT, MNAT1, MRPL18, MRPL30, MRPL32, MRPL33, MT-ND2, MX1, MYDGF, MYH14, MYL2, MYO1C, MYO6, NAPG, NCF2, NCOA1, NECTIN1, NEK2, NELFE, NEU1, NFKB2, NFYC, NLRC4, NR1D1, NR4A1, NRAS, NRF1, NRXN1, NT5E, NUP107, NUP155, NUP205, NUP214, NUP35, NUP37, NUP42, NUP58, NUP62, NUP88, NUP93, OR10J1, ORC4, OTC, P2RY1, PAK3, PARD6B, PARP1, PBRM1, PDE1A, PDE1B, PDK2, PDK4, PDPK1, PDX1, PELI2, PFDN2, PFDN4, PIK3CA, PIK3R1, PIP5K1A, PLCB1, PLD2, PMM2, POLE, POLE2, POLH, POLR1B, POLR1D, POLR1F, POLR2E, POLR2F, POLR2I, POLR2J, POLR2K, POLR3G, POLRMT, POM121, POMC, POU2F1, PPA1, PPP2R1A, PPP2R1B, PPP2R5D, PPP3R1, PPP6C, PRIM2, PRKACB, PRKAR1A, PRKAR1B, PRKAR2B, PRKCA, PRKCD, PRKCG, PROC, PRSS1, PSEN2, PSMA1, PSMA2, PSMA3, PSMA5, PSMA7, PSMA8, PSMB1, PSMB10, PSMB2, PSMB3, PSMB4, PSMB6, PSMB7, PSMB8, PSMB9, PSMC1, PSMC2, PSMC3, PSMC4, PSMC5, PSMC6, PSMD1, PSMD10, PTPN11, RAC1, RAD17, RAD23A, RAE1, RAF1, RANBP1, RANBP2, RANGAP1, RAPGEF4, RB1, RBPJ, RCVRN, RFC2, RFC3, RFC4, RFC5, RHOA, RNMT, RPA1, RPA2, RPA3, RPL12, RPL13, RPL21, RPL23, RPL24, RPL27, RPL27A, RPL3, RPL30, RPS13, RPS14, RPS2, RPS6, RPS6KA2, RPS6KB1, RRP8, SAR1B, SBSPON, SCP2, SDC2, SEC24D, SEH1L, SELENOI, SETD3, SF3B4, SGPP2, SLC1A1, SLC22A15, SLC24A1, SLC25A11, SLC25A13, SLC34A2, SLC35D2, SLC3A2, SLC6A6, SLC7A6, SLIT2, SLX4, SMAD7, SMPD2, SNRPG, SOS2, SOX9, SPIDR, SPRY2, SPTBN4, SRC, SRSF6, ST3GAL6, ST8SIA1, TAB2, TAF1D, TANK, TAS2R4, TCEA1, TCF3, TDRD9, TERF1, TERT, TF, TGFB2, TNFAIP3, TNNT3, TNRC6C, TRIM24, TRIM25, TRMT112, TSC2, TXNRD2, UBA52, UBB, UBE2L6, UBE2M, UNC5A, USP11, VAMP2, VTA1, WNT1, WWTR1, ZBTB32, ZNF143

Column: pcbi.1004765.s016.xlsx-A_Reactome_gene_lists-NUP88
Genes (461): ABCD2, ABCD3, ACAA1, ACLY, ACSF3, ADAMTS8, ADCY3, ADRA1A, ADRB2, AGPAT5, AHCYL1, AKT2, ALG10B, ANGPT1, ANK1, AOC1, AP2A2, AP2M1, APC, APLN, APOBEC1, ARFGAP1, ARHGAP24, ARHGAP35, ARHGAP36, ARRB1, ASRGL1, ATG5, ATP1A1, ATP4B, ATP6V1F, B2M, B3GNT4, B4GALT5, BDKRB1, BLM, BLMH, BLOC1S3, BRAF, BRAP, CACNA1A, CAMK2A, CAMK4, CAPN1, CARD11, CASP9, CCL16, CCL17, CCNH, CCR9, CCT2, CD247, CD40, CD80, CDC25C, CDC42, CDC45, CDCA5, CDH1, CDH8, CDK1, CDK4, CDK9, CDKN1A, CENPF, CENPI, CENPT, CENPU, CEP192, CEP97, CFLAR, CHST11, CKAP5, CLCN4, CLDN14, CLDN17, CLTA, CNIH3, CNKSR1, CNKSR2, COL17A1, COL3A1, COL4A1, COL8A1, COX6A1, COX7A2L, COX8A, CPD, CREB1, CREBBP, CSNK1D, CTSL, CUL1, CYP24A1, CYP2S1, DAGLB, DCTN2, DEFB125, DEFB132, DEGS1, DGAT2, DHFR, DHODH, DKK1, DLG4, DPEP2, DRD1, DUSP1, DUSP16, DUSP2, DUSP4, DUSP6, DYNLT5, E2F1, EFNA2, EHD3, EIF3I, EIF5B, ELOB, ELOC, ELOVL6, EPHA7, EPHB2, ERCC2, ERCC6, EREG, ERN1, ESRRA, ETNK1, EVC, EXOC5, EXOC6, EXOSC5, EYA2, FABP5, FASN, FCGR2A, FCGR3A, FCN1, FGD4, FGF16, FGF17, FGF20, FGF8, FGFR1, FGFR2, FN1, FTL, FYN, FZD8, GAB2, GABARAPL1, GALNT7, GBP3, GCGR, GFRA2, GGCX, GINS4, GNAI2, GNB1, GNB3, GNB5, GNG10, GNG3, GNG5, GNG7, GNGT2, GNPNAT1, GPC1, GSS, GSTT2, GTF2E1, GTF2H2, GTF2H3, GTF2H5, GUCY1A1, H1-3, H2AB1, H2AC14, H2AC18, H2AC4, H2AC6, H2BC1, H2BC11, H2BC13, H2BC14, H2BC17, H2BC21, H2BC26, H2BC3, H2BC5, H2BC9, H3C15, H4C1, HDAC6, HDAC7, HERC2, HLA-DRB4, HLCS, HMGB1, HNRNPA2B1, HNRNPC, HS3ST1, HSPA1B, HSPA8, HTR2A, ICAM3, IFNA6, IKBKB, IKBKG, IL2RG, IRAK1, IRF7, ITCH, ITPR1, ITPR2, ITPR3, JAG1, KALRN, KCNA7, KCNB1, KCNH4, KCNJ6, KDM1A, KNL1, LAMA2, LAMTOR2, LIMK2, LMAN1, LMNA, LRP12, LTBP1, LY96, LYN, MAMLD1, MAP2K3, MAP2K4, MAP2K7, MAP3K7, MAP3K8, MAPK14, MBD2, MCM6, MDC1, MDH2, MED1, MED13, MMP14, MOV10, MRPL32, MRPL33, MRPL34, MT-ND3, MTOR, MX2, MYH9, MYL3, MYO5A, NCF4, NCOA2, NECTIN2, NET1, NEU2, NFKBIA, NLRP1, NR3C1, NR4A2, NSF, NTN4, NUP133, NUP160, NUP210, NUP35, NUP37, NUP42, NUP43, NUP85, NUP93, NUP98, OGDH, ORC5, P2RY12, PAICS, PAOX, PARD6G, PARN, PBRM1, PC, PDE1B, PDE1C, PDIA5, PDK3, PEBP1, PELI3, PFDN4, PFDN5, PIK3CB, PIP5K1B, PKLR, PLCB2, PLCG1, PLK1, PMEPA1, PMVK, POLE2, POLK, POLR1C, POLR2A, POLR2E, POLR2F, POLR2G, POLR2J, POLR2K, POLR2L, POLR3GL, POM121, POMC, PPA2, PPARA, PPARD, PPP2R1B, PPP2R5A, PPP2R5E, PPP6R1, PRIM1, PRKACA, PRKACG, PRKAR1B, PRKAR2A, PRKCA, PRKCB, PRKCD, PRKCQ, PROCR, PRSS2, PSENEN, PSMA2, PSMA3, PSMA4, PSMA6, PSMA8, PSMB1, PSMB10, PSMB11, PSMB3, PSMB4, PSMB5, PSMB7, PSMB8, PSMB9, PSMC1, PSMC2, PSMC3, PSMC4, PSMC5, PSMC6, PSMD1, PSMD10, PSMD11, RAD23B, RAD9A, RAE1, RANBP2, RASGRF1, RASGRP1, RB1, RBL1, RCC1, RFC3, RFC4, RFC5, RGS9, RHNO1, ROCK1, RPA1, RPA2, RPA3, RPL13, RPL13A, RPL22, RPL23A, RPL26, RPL27A, RPL28, RPL30, RPL31, RPS14, RPS15, RPS20, RPS27A, RPS6KA3, RPS6KB1, RPTOR, SCARB1, SCT, SDC3, SEMA5A, SERPINA1, SETD7, SF3B5, SFN, SIRT1, SLC10A1, SLC17A5, SLC1A2, SLC22A16, SLC24A2, SLC25A12, SLC25A4, SLC43A1, SLC5A6, SLC6A7, SLC7A7, SLIT3, SMPD3, SMURF2, SNAPC1, SPHK1, SPIDR, SPTBN5, SRC, SRGAP1, SRRM1, SRSF7, SRY, ST3GAL1, ST8SIA2, SUPT5H, TAB3, TAS2R40, TBK1, TBP, TCF4, TDRKH, TERF2, TFRC, TGFB3, THEM4, TOP3A, TP53, TPM1, TPR, TRAF6, TSPOAP1, TTF1, TWNK, TYW2, UBA52, UBB, UBC, UBTF, UCHL5, UNC5B, USP10, VCP, WAS, WNT3A, WRAP53, XRN2, YAP1, ZMYM2

Column: pcbi.1004765.s016.xlsx-A_Reactome_gene_lists-NUP93
Genes (448): ABCD3, ABCE1, ACACA, ACOT1, ACSL1, ADAMTS9, ADCY4, ADRA1B, ADRB3, AIM2, AKT3, ALG11, ANK2, AOC2, AP2A1, AP2B1, AP2S1, APH1A, APLNR, AR, ARFGAP3, ARHGAP25, ARHGAP39, ARRB2, ASS1, ATG7, ATP1A2, ATP6V1G1, ATP7A, B3GNT5, B4GALT6, BDKRB2, BLMH, BLOC1S4, BLZF1, BRAP, BTC, BTRC, CACFD1, CACNA1B, CAMK2B, CAMKK1, CAPNS1, CASP9, CCL19, CCNA1, CCRL2, CCT3, CD19, CD28, CD40LG, CD86, CDC42, CDC6, CDCA8, CDH9, CDK2, CDK5RAP2, CDK6, CDKN1B, CENPH, CENPK, CENPU, CEP250, CETN2, CFD, CFLAR, CHMP2A, CHST12, CKAP5, CLASP1, CLCN5, CLDN15, CLDN18, CLEC2B, CLSPN, CLTB, CNKSR2, CNTN2, COL18A1, COL4A1, COL4A2, COL7A1, COL8A2, COX6B1, COX7B, CREBBP, CSF2, CSNK1E, CTSO, CTSZ, CUL3, CYP26A1, CYP2U1, DCTN3, DEFB126, DEGS2, DGKA, DKK2, DPEP3, DPYD, DRD5, DUSP1, DUSP10, DUSP2, DUSP4, DUSP5, DUSP7, DYNLT2B, DYRK1A, E2F3, EFNA3, EIF3J, ELOA, ELOB, ELOVL7, EP300, EPHA8, ERCC3, ERCC8, ETNK2, EVC2, EXOC6, EXOC7, EXOSC1, EXOSC6, EYA3, EZR, FABP1, FABP6, FAU, FBXW11, FCGR3A, FCN2, FFAR1, FGF17, FGF18, FGF22, FGF9, FGFR2, FGFR3, GABARAPL2, GALNT8, GAS6, GBP4, GFRA4, GHRH, GNAI3, GNAO1, GNB2, GNB4, GNG10, GNG11, GNG4, GNG7, GNG8, GPAT4, GPC2, GRB2, GSTA1, GSTT2B, GTF2E2, GTF2H3, GTF2H4, H1-4, H2AC18, H2AC20, H2AC6, H2AC7, H2AX, H2BC1, H2BC11, H2BC12, H2BC14, H2BC15, H2BC21, H2BC26, H2BC3, H2BC9, H3-4, H3C1, H3C15, H4C1, HCK, HDAC1, HDAC8, HEPH, HLA-DRB5, HMGN1, HNRNPA3, HNRNPD, HS3ST2, HSBP1, HSPA1L, HTR2B, ICAM4, IFNA7, IGF2R, IGH, IGLL5, IKBKB, IKBKG, IL1B, IL3, IRAK2, ITPR2, ITPR3, JAG2, JUN, KCNAB1, KCNC2, KCNH5, KCNJ10, KCNJ8, KDM1A, KDM4C, KIF3A, KMT5A, LAMA3, LAMTOR3, LIG1, LMAN1L, LMBRD1, LRP2, LTBP2, LYN, M6PR, MAGED1, MAP2K1, MAP2K4, MAP2K6, MAP3K1, MAPK1, MAPK3, MCM7, MED13L, MEF2C, MMP15, MPDU1, MRE11, MRPL33, MRPL34, MRPL35, MT-ND4, MYC, MYDGF, MYL12B, MYL4, NCOA6, NECTIN3, NEDD4, NEU3, NFKB1, NGEF, NHLRC1, NLRP3, NOS1, NOTCH1, NR4A3, NRIP1, NUP153, NUP188, NUP214, NUP37, NUP43, NUP50, NUP58, NUP88, NUP98, NXF1, OR10J4, ORC6, PAH, PCCA, PDE1A, PDE1C, PDGFA, PDIA6, PDK4, PDPK1, PFAS, PFDN5, PFDN6, PIK3CD, PIP5K1C, PLA2G4A, PLCB3, POLG2, POLK, POLR1D, POLR1H, POLR2A, POLR2B, POLR2F, POLR2G, POLR2H, POLR2K, POLR2L, POLR3H, POM121, PPARA, PPARGC1A, PPM1A, PPP2R5B, PPP2R5D, PPP6C, PPP6R3, PRIM2, PRKAA2, PRKACB, PRKAR1A, PRKAR2A, PRKAR2B, PRKCD, PRKCG, PRKCI, PRMT1, PROC, PROS1, PSMA1, PSMA3, PSMA4, PSMA5, PSMA7, PSMB1, PSMB10, PSMB11, PSMB2, PSMB4, PSMB5, PSMB6, PSMB8, PSMB9, PSMC1, PSMC2, PSMC3, PSMC4, PSMC5, PSMC6, PSMD1, PSMD10, PSMD11, PSMD12, PTF1A, PTGES3, PTK2, PTPN11, RAD1, RAD9B, RAE1, RAF1, RANBP2, RANGAP1, RARA, RASGRF2, RASGRP2, RBL2, RBX1, RFC4, RFC5, RGS9BP, RHNO1, RIPK2, RMI1, RNF43, ROCK2, RPA2, RPA3, RPA4, RPL13A, RPL14, RPL23, RPL24, RPL26L1, RPL28, RPL29, RPL31, RPL32, RPS15, RPS15A, RPS21, RPS6KA5, RPTOR, RRAGA, RRM2, SCTR, SDC1, SDC4, SEH1L, SELENOI, SEMA5B, SF3B6, SLC10A2, SLC1A3, SLC24A3, SLC25A13, SLC25A6, SLC35A1, SLC43A2, SLC67A1, SLC6A9, SLC7A8, SLCO1A2, SLX1A, SNAPC2, SNW1, SOS1, SPHK2, SPRY2, SRC, SRD5A1, SRGAP2, SRSF1, SRSF9, ST3GAL2, ST8SIA3, STX5, SUV39H1, TAF1, TAS2R41, TAX1BP1, TCF7, TERF2IP, TFDP1, TIMP1, TJP1, TOP3A, TPM2, TRA, TRAF2, TRIB3, TRMT13, TTF1, UBA52, UBA7, UBB, UBC, UBE2D1, UBE2N, UBTF, USP15, USP43, VTN, WASF1, WNT8A, WRN, YWHAE, ZDHHC2

Column: pcbi.1004765.s016.xlsx-A_Reactome_gene_lists-NUP98
Genes (434): ABCE1, ABCF1, ACACB, ACOT11, ACSL3, ADAMTSL1, ADCY5, ADRA1D, AKAP9, ALG12, ANGPT1, ANK3, AOC3, AP2A2, AP2M1, APBB1IP, APH1B, APP, ARHGAP26, ARHGAP4, ARHGEF11, ARID4B, ARRB1, ATG9A, ATP1A3, ATP1B1, ATP6V1G2, ATP7B, AUH, B3GNT6, B4GALT7, BLOC1S6, BORA, BRS3, BTC, BTRC, CACNA1A, CACNA1E, CALM1, CAMK2D, CASK, CBLB, CCL2, CCL20, CCN2, CCNA2, CCT4, CD19, CD28, CD4, CD44, CDC7, CDCA8, CDK1, CDK7, CDKN1A, CENPI, CENPL, CEP290, CFL1, CHMP2B, CHRNA1, CHST13, CHUK, CKAP5, CLASP1, CLCN6, CLDN1, CLDN16, CLDN19, CLEC2D, CLSPN, CLTC, CNTRL, COL19A1, COL4A1, COL4A2, COL4A3, COX6C, COX7C, CPAP, CRK, CSF2RA, CSNK1A1, CSNK1D, CTNNB1, CTSB, CTSS, CX3CL1, CYP26B1, CYP2W1, DAB2IP, DCTN1, DEFB127, DEFB134, DGKB, DKK4, DMAP1, DNAJC6, DPYS, DUSP10, DUSP16, DUSP4, DUSP5, DUSP6, DYNC1H1, E2F1, ECSIT, EFNA4, EIF3K, ELOA, ENPP7, EP300, EPHB1, EPHX2, ERCC6, ETNK1, ETNPPL, EXOC7, EXOC8, EXOSC2, EXOSC7, EYA4, FABP7, FADS1, FASN, FCN3, FGF1, FGF18, FGF19, FGF23, FGFR1, FGFR2, FGFR3, FGFR4, FGR, FSHB, FUZ, GALNT9, GATA1, GBP5, GCG, GHRHR, GLG1, GNAL, GNAT2, GNB3, GNB5, GNG11, GNG12, GNG5, GNG8, GNGT1, GPC3, GPS1, GRK2, GSTA2, GSTZ1, GTF2F1, GTF2H4, GTF2H5, GUCY1B1, H2AC11, H2AC20, H2AC7, H2AZ1, H2BC11, H2BC12, H2BC13, H2BC15, H2BC17, H2BC21, H2BC26, H2BC3, H2BC5, H4C1, HABP4, HDAC2, HDAC9, HLA-A, HLA-E, HMGB1, HMOX1, HNRNPC, HNRNPF, HRAS, HS3ST3A1, HSP90AA1, HSPA2, HTR2C, ICOS, IFNA8, IKBKE, IL3RA, INPP5D, IPO8, IRAK3, ISY1, ITGA1, ITPR1, ITPR3, KAT2A, KCNAB2, KCNG2, KCNH6, KCNJ12, KCNJ9, KDM4C, KIF7, KLB, KLK2, LAMA4, LAMTOR4, LIG1, LMAN2, LRP8, LTBP3, LY96, MAP2K3, MAP2K6, MAP2K7, MAP3K7, MAPK10, MAPK3, MAPK7, MAPK8, MAX, MCCC1, MCM8, MCPH1, MED14, MEF2D, MMP19, MPI, MRPL34, MRPL35, MRPL36, MT-ND4L, MYL5, MYL6, NAPA, NBN, NCAM1, NCOA3, NCOR1, NECTIN4, NEU4, NFKBIA, NFYA, NGF, NOD1, NOS2, NOTCH2, NR5A1, NUP155, NUP205, NUP35, NUP42, NUP43, NUP50, NUP54, NUP58, NUP93, OR10J5, PABPC1, PAK1, PC, PCBD1, PCCB, PCNA, PDE1B, PDGFB, PDIA5, PDP1, PDPN, PER1, PFDN6, PIK3CG, PLA2G4A, PLA2G4B, PLCB1, PLCB4, PLCG2, PNP, POLR1E, POLR1F, POLR2A, POLR2B, POLR2C, POLR2H, POLR2I, POLR2L, POLR3K, POLRMT, POM121, POU5F1, PPARGC1B, PPP1CA, PPP2R5C, PPP6R1, PREB, PRKAB1, PRKACG, PRKAR1B, PRKAR2B, PRKCA, PRKCE, PRMT5, PROS1, PRTN3, PSMA1, PSMA2, PSMA4, PSMA5, PSMA6, PSMA8, PSMB10, PSMB11, PSMB2, PSMB3, PSMB5, PSMB6, PSMB7, PSMB9, PSMC1, PSMC2, PSMC3, PSMC4, PSMC5, PSMC6, PSMD1, PSMD10, PSMD11, PSMD12, PSMD13, PTEN, RAD17, RAE1, RAN, RANBP2, RAP1A, RARB, RARS1, RBPJ, RBX1, RCC1, RFC2, RFC5, RHO, RLN1, RMI1, RMI2, ROCK1, RPA1, RPA3, RPL14, RPL15, RPL23A, RPL26, RPL27, RPL29, RPL3, RPL32, RPL34, RPS15A, RPS16, RPS23, RPS27A, RPS6KA1, RRAGA, RRAGB, RXRA, SEH1L, SETDB1, SH3GL2, SHB, SHC1, SKIC2, SLC1A6, SLC22A2, SLC24A4, SLC25A4, SLC27A2, SLC35D2, SLC5A5, SLC7A9, SLCO1B1, SLX4, SNAPC3, SNRNP200, SP1, SPON1, SPTLC1, SRC, SRD5A2, SRD5A3, SRGAP3, SRSF11, ST3GAL3, ST8SIA4, STAT1, TAB1, TAF10, TAF1A, TAS2R42, TCF7L1, TCF7L2, TFDP1, TGFA, TIMP2, TINF2, TNF, TNPO1, TP53, TPI1, TPM3, TPR, TRAF6, TRB, TRIO, TRMT44, U2AF1, UBB, UBC, UBE2D2, UBE2V1, USP2, VAV1, WASF2, WNT8B, WRN, WWTR1, XPO1, XRCC2

Column: pcbi.1004765.s016.xlsx-A_Reactome_gene_lists-NUPL1
Genes (431): ABCF1, ABCG1, ABRAXAS1, ACAD10, ACOT12, ACSL4, ADAMTSL2, ADCY6, ADRA2A, AGT, AKT1, ALG13, AP2A1, AP2B1, AP2S1, APBB1IP, APOBEC3G, ARAF, ARHGAP28, ARHGAP40, ARHGEF12, AS3MT, ASPSCR1, ASZ1, ATG9B, ATP1A4, ATP1B2, ATP6V1G3, ATP8A1, AVP, AZIN1, B3GNT7, B4GAT1, BRCA1, BTK, C2CD5, C3, CACNA1B, CACNA2D1, CALM1, CALR, CAMK2A, CAMK2G, CASP3, CCL20, CCL21, CCNB1, CCT5, CD28, CD70, CD80, CD8B, CDC16, CDH1, CDK1, CDKN1B, CENPA, CENPK, CENPM, CEP131, CEP41, CETN2, CHMP3, CHRNA2, CHST14, CLASP1, CLASP2, CLCN7, CLDN10, CLDN17, CLDN2, CLEC1B, COL23A1, COL4A2, COL4A3, COL4A4, COX7A2L, COX8A, CREB1, CREBBP, CRTAM, CSF2, CSF2RB, CSNK1D, CTBP1, CTSL, CTSV, CX3CR1, CYCS, CYP26C1, CYP39A1, DCTN2, DEFB128, DEFB135, DGAT1, DGKD, DLG4, DNASE2, DNMT3A, DTYMK, DUSP16, DUSP2, DUSP5, DUSP6, DUSP7, DVL1, DYNC1I2, E2F2, EEA1, EFNA5, EIF4A1, EPHB2, ETNK2, EXOC8, EXOSC3, EXOSC8, FA2H, FAAH, FABP9, FBXW7, FDFT1, FGF10, FGF19, FGF2, FGF3, FGFR4, FRS2, FSHR, FYN, GALNTL5, GAS1, GATA2, GATAD2A, GBF1, GBP6, GCGR, GIP, GNAT3, GNB1, GNB4, GNG10, GNG12, GNG13, GNG7, GNGT1, GNGT2, GNPAT, GP6, GPC4, GSTA3, GTF2F2, GTF2H1, GTF2H5, GZMM, H2AC12, H2AC14, H2AC18, H2BC12, H2BC12L, H2BC13, H2BC14, H2BC17, H2BC21, H2BC26, H2BC5, H2BC9, H3-4, H3C1, H3C15, HACD1, HDAC3, HES1, HGF, HLA-F, HMGA1, HMGB2, HMOX2, HNRNPD, HNRNPH1, HPGDS, HS3ST3B1, HSF1, HSP90AB1, HSPA4, HSPA8, HTR4, ICOSLG, IFNAR1, IFNB1, IFT54, IGL, IKBKG, IL5, INO80, IRAK4, ITGA10, ITK, ITPR1, ITPR2, KAT2B, KCNAB3, KCNH7, KCNJ15, KCNS3, KL, KLK2, KLK3, KRAS, LAMA5, LAMTOR1, LAMTOR5, LIG1, LMAN2L, LMNA, LTBP4, MAP2K1, MAP2K4, MAP2K7, MAP3K1, MAP3K8, MAPK11, MAPK8, MCCC2, MCF2, MCM2, MED15, MIA2, MKS1, MMP2, MNAT1, MRPL35, MRPL36, MRPL37, MT-ND5, MVD, MYL6, MYL9, NAMPT, NCAN, NCAPD3, NCOR2, NECAP1, NFYB, NGFR, NHEJ1, NHP2, NOD2, NOS3, NOTCH3, NR5A2, NUP107, NUP160, NUP210, NUP37, NUP42, NUP50, NUP54, NUP62, NUP98, ORC1, PAK1, PCK1, PDE1A, PDE1C, PDIA6, PDP2, PDPK1, PER2, PHAX, PHYKPL, PIK3CA, PIK3R1, PLB1, PLCB1, PLCB2, PLCD1, POLA1, POLR2B, POLR2C, POLR2D, POLR2E, POLR2I, POLR2J, POLR2K, POM121, POMC, POU2F1, PPARA, PPAT, PPP1CB, PPP2R5B, PPP2R5D, PPP3CA, PPP6R3, PPRC1, PRKAB2, PRKAR2A, PRKCA, PRKCD, PRKCG, PRMT6, PROZ, PSAP, PSMA2, PSMA3, PSMA5, PSMA6, PSMA7, PSMB1, PSMB11, PSMB2, PSMB3, PSMB4, PSMB6, PSMB7, PSMB8, PSMC1, PSMC2, PSMC3, PSMC4, PSMC5, PSMC6, PSMD1, PSMD10, PSMD11, PSMD12, PSMD13, PSMD14, PTK2, RAB1A, RAD50, RAE1, RAF1, RAN, RANBP2, RAP1B, RARG, RARS2, RFC3, RHNO1, RMI2, RPA1, RPA2, RPL10, RPL15, RPL17, RPL24, RPL26L1, RPL27A, RPL3, RPL30, RPL34, RPL35, RPS16, RPS17, RPS24, RPS27A, RPS6KA2, RPTOR, RRAGB, RRAGC, RUVBL1, S100B, SAG, SATB1, SC5D, SEH1L, SERPINA5, SETDB2, SKIC2, SKP1, SLBP, SLC1A7, SLC22A3, SLC24A5, SLC25A5, SLC27A5, SLC2A2, SLC5A8, SLCO1B3, SMUG1, SNAPC4, SNRNP25, SOS1, SPHK1, SPON2, SPTLC2, SRC, SRD5A3, SRSF2, ST3GAL1, ST3GAL4, ST8SIA5, STAT3, SUMO1, SUPT4H1, SYNJ1, TAB2, TAF11, TAF1B, TAS2R43, TBXA2R, TCF7L2, TFDP1, TIMM10, TK2, TMED10, TNFAIP3, TNKS, TPM4, TPR, TPSAB1, TRIM25, TRMT5, TRPC1, TXNDC5, U2AF2, UBA52, UBC, UBE2D3, UBTF, UHRF1, USP21, VASP, WASF3, XIAP, XPO1, XRCC2, XRCC3, YES1, ZFYVE9

Column: pcbi.1004765.s016.xlsx-A_Reactome_gene_lists-NUPL2
Genes (418): ABCG1, ABCG4, ACAD11, ACOT13, ACSL5, ADAMTSL3, ADCY7, ADRA2B, AGTR1, AKT1S1, ALG14, AP2A2, AP2M1, APP, ARF1, ARHGAP29, ARHGAP44, ARHGEF28, ARHGEF7, ARRB1, ATM, ATP1B1, ATP1B3, ATP1B4, ATP6V1H, ATP8A2, AVPR1A, AZIN2, B3GNT8, BCAN, BET1, BPNT1, BRCA2, C3AR1, CACNA1E, CACNA2D2, CALM1, CAMK2A, CAMK2B, CANX, CASR, CCL21, CCL23, CCNB2, CCT8, CD151, CD80, CD86, CD9, CDC20, CDK2, CDKN1B, CDKN2A, CENPC, CENPL, CENPN, CEP135, CEP57, CHD1L, CHEK1, CHMP4A, CHRNA3, CHST15, CHUK, CLASP2, CLCNKA, CLDN11, CLDN18, CLDN20, CLIP1, CLU, CNTRL, COL25A1, COL4A3, COL4A4, COL4A5, COX7B, CSF2RA, CSK, CSNK1A1, CSNK1E, CTBP2, CTNNB1, CTSA, CTSS, CUL1, CXADR, CXCL1, CYC1, CYP27A1, CYP3A4, DAPK1, DCTN1, DCTN3, DDIT4, DEFB129, DEFB136, DGAT2, DGKE, DNM2, DOT1L, DRC4, DUSP1, DUSP2, DUSP4, DUSP6, DUSP7, DUSP8, DUT, DVL2, DYNLL1, E2F3, EFNB1, EIF4A2, ELK1, EPHB3, ETNPPL, EXOSC4, EXOSC9, FAAH2, FCER2, FEN1, FFAR1, FGF16, FGF2, FGF20, FGF4, FHL2, FRS2, GAB1, GALC, GALNTL6, GATA3, GATAD2B, GBP7, GCG, GIPR, GLP1R, GNB1, GNB2, GNB5, GNG11, GNG13, GNG2, GNG8, GNGT2, GPAM, GPC5, GRB14, GRB2, GSTA4, GTF2H1, GTF2H2, H2AC14, H2AC20, H2BC1, H2BC11, H2BC13, H2BC14, H2BC15, H2BC26, H2BC5, H2BC9, H3-3A, H3-4, H3C1, H3C15, H4C1, HACD2, HES5, HLA-G, HNRNPF, HNRNPH2, HRG, HS3ST4, HSP90AA1, HSPA4L, HSPG2, HTR5A, IFNAR2, IKBKB, IL5RA, INO80B, INPP5E, IRAK1, IRF3, ITGA1, ITGA11, ITPR1, ITPR2, ITPR3, KAT5, KCNB1, KCNH8, KCNJ16, KLK3, KPNA1, LAMB1, LAMTOR2, LAT, LCK, LCN2, LIG3, LMNB1, LRPPRC, LRRFIP1, LSM10, MAML1, MAN1A1, MAP2K3, MAP2K6, MAP3K1, MAP3K7, MAPK1, MAPK14, MAPK9, MCF2L, MCM3, MED16, MFAP1, MGST1, MMAA, MMP20, MNAT1, MRPL36, MRPL37, MRPL38, MT-ND6, MYC, MYL6B, NANP, NCAPG2, NCOA1, NCOA2, NFYC, NOTCH1, NOTCH4, NR6A1, NRP1, NRTN, NUMB, NUP133, NUP188, NUP214, NUP43, NUP54, NUP58, NUP62, NUP85, NXF1, OBSCN, OCRL, OR10K1, ORC2, P2RX7, PAK2, PAXIP1, PCK2, PCNA, PDE1A, PDE1B, PDPR, PIK3CA, PIK3CB, PIK3R2, PIPOX, PLA2G4B, PLCB2, PLCB3, PLCD3, PLCG1, PNLIP, POLA2, POLR1H, POLR2C, POLR2D, POLR2E, POLR2F, POLR2J, POLR2K, POLR2L, POM121, POP1, PPARA, PPARGC1A, PPP1CC, PPP1R3C, PPP2R5E, PPP3CB, PRDM14, PREB, PRKACA, PRKAG1, PRKAR2B, PRKCD, PRKCE, PRMT7, PSMA3, PSMA4, PSMA6, PSMA7, PSMA8, PSMB10, PSMB2, PSMB3, PSMB4, PSMB5, PSMB7, PSMB8, PSMB9, PSMC2, PSMC3, PSMC4, PSMC5, PSMC6, PSMD1, PSMD10, PSMD11, PSMD12, PSMD13, PSMD14, PSMD2, RAB1B, RAC1, RAD51, RAE1, RANBP2, RASGRF1, RDH10, RFC4, RMI1, RPA1, RPA2, RPA3, RPL10A, RPL17, RPL18, RPL26, RPL27, RPL28, RPL30, RPL31, RPL35, RPL35A, RPS17, RPS18, RPS25, RPS6KA3, RRAGC, RRAGD, RXRA, SC5D, SDC1, SEH1L, SERPINC1, SERPINH1, SH2B1, SKP2, SLC22A1, SLC22A4, SLC24A1, SLC25A10, SLC25A6, SLC6A12, SLCO1A2, SLCO1C1, SMPD1, SMYD2, SNAPC1, SNAPC5, SNRNP35, SPHK1, SPRTN, SPTAN1, SPTLC3, SQSTM1, SRC, SRSF3, ST3GAL2, ST3GAL6, ST8SIA6, STAR, STAT5A, STS, SUMO2, SUPT5H, SYNJ2, TAB3, TAF12, TAF1C, TAS2R45, TCP1, TDG, TFDP2, TFPT, TIMM10B, TLE1, TMED2, TNFRSF1A, TNKS2, TPR, TRIP11, TRMT6, TRPC3, TTN, TYMS, UBA52, UBB, UBE2K, UBE2L6, UPF3B, USP4, VAMP2, VEGFA, WASL, XDH, XRCC3, YWHAB

Column: pcbi.1004765.s016.xlsx-A_Reactome_gene_lists-PABPN1
Genes (408): ABCG2, ABCG5, ACAD8, ACOT2, ACSL6, ADAMTSL4, ADCY8, ADRA2C, AGTR2, AKT2, ALG2, AP2B1, AP2S1, ARAF, ARHGAP30, ARHGAP5, ARHGEF7, ARIH2, ARRB1, ARRB2, ATOX1, ATP1B2, ATP2A1, ATP6V1H, ATP8B1, AVPR1B, B3GNT9, BAZ2A, BBOX1, BGN, BLOC1S1, BRAF, BRCC3, C5, CACNA2D1, CACNA2D3, CAMK2A, CAMK2B, CAMK2D, CBLB, CCK, CCL22, CCL25, CCND1, CD44, CD59, CD86, CDC23, CDK1, CDK7, CDKN1A, CDKN2B, CENPA, CENPE, CENPM, CENPO, CEP152, CEP43, CEP63, CES1, CHEK1, CHMP4B, CHRNA4, CHST2, CHUK, CIITA, CLCNKB, CLDN12, CLDN19, CLDN22, CLIP1, COL26A1, COL4A4, COL4A5, COL4A6, COX7C, CRK, CSF2RB, CSNK1D, CSNK1E, CTNNB1, CTSC, CTSV, CUL1, CUL3, CXCL10, CYCS, CYP27B1, CYP3A43, DAAM1, DAPK2, DAPP1, DCTN2, DEFB130A, DEFB4A, DGKG, DPY30, DTNBP1, DUSP10, DUSP4, DUSP5, DUSP7, DUSP8, DUSP9, DVL3, DYNC1H1, E2F4, EFNB2, EIF4B, ELOVL1, EPHB4, EXOSC5, FADD, FCGR1A, FFAR4, FGF17, FGF20, FGF22, FGF5, FIG4, FURIN, FYN, G0S2, GART, GATA4, GBA1, GCGR, GCNT1, GEN1, GLI1, GLP1R, GNA11, GNB2, GNB3, GNG10, GNG12, GNG2, GNG3, GNGT1, GPAT2, GPC6, GRB2, GSTA5, GTF2A1, GTF2H2, GTF2H3, H2AC18, H2AC4, H2BC1, H2BC11, H2BC12, H2BC14, H2BC15, H2BC17, H2BC21, H2BC26, H2BC3, H2BC9, H4C1, HACD3, HCK, HDAC1, HERC5, HEY1, HNRNPH1, HNRNPK, HS3ST5, HSP90AB1, HSPA5, HTR6, ICAM1, IFNB1, IGLL5, IKBKE, INO80C, IRAK1, IRAK2, IRF7, ITGA10, ITGA2, ITPR2, ITPR3, JAK1, JARID2, KAT5, KCNB2, KCNJ2, KCNQ1, KPNB1, KRAS, LAMB2, LAMTOR3, LCAT, LCK, LSM1, LSM11, LYN, LZTFL1, MAML2, MAN1A2, MAP2K4, MAP2K7, MAP3K7, MAP3K8, MAPK10, MAPK3, MAPKAPK2, MCM4, MCOLN1, MDC1, MED17, MFAP2, MGST2, MLST8, MMAB, MMP3, MNAT1, MRPL37, MRPL38, MRPL39, MYH10, MYL7, MYO18A, MYO5B, NANS, NCAPH2, NCBP1, NCOA2, NCSTN, NDUFA1, NRBF2, NUP153, NUP205, NUP35, NUP42, NUP50, NUP62, NUP85, NUP88, OFD1, OR10K2, ORC1, ORC3, PAK1, PAK3, PANX1, PDE1B, PDE1C, PFKFB1, PIAS4, PICALM, PIK3CB, PIK3CD, PIK3R3, PKN1, PLCB3, PLCB4, PLCE1, PLEKHG2, PMVK, POLA1, POLD1, POLR2D, POLR2E, POLR2F, POLR2H, POLR2K, POLR2L, POLR3A, POM121, POP4, POT1, PPARD, PPARGC1A, PPARGC1B, PPP1R15A, PPP2R5B, PPP3R1, PPP5C, PRKACA, PRKACB, PRKAG2, PRKCE, PRKCG, PRMT5, PRNP, PRODH, PRXL2B, PSMA4, PSMA5, PSMA7, PSMA8, PSMB1, PSMB11, PSMB3, PSMB4, PSMB5, PSMB6, PSMB8, PSMB9, PSMC1, PSMC3, PSMC4, PSMC5, PSMC6, PSMD1, PSMD10, PSMD11, PSMD12, PSMD13, PSMD14, PSMD2, PSMD3, RAB1A, RAD51AP1, RANBP2, RASA1, RASGRF2, RBBP7, RBM8A, RBP1, RBPJ, RDH11, RFC5, RMI2, RPA2, RPA3, RPL11, RPL18, RPL18A, RPL26L1, RPL27A, RPL29, RPL31, RPL32, RPL35A, RPL36, RPS18, RPS19, RPS26, RPS27A, RPS6KA6, RRAGD, SALL4, SAR1B, SARS2, SDC2, SEC31A, SEH1L, SERPIND1, SIRT3, SKP1, SLC22A2, SLC22A5, SLC26A1, SLC6A14, SLCO1B1, SLCO2A1, SMARCD3, SMPD2, SMYD3, SNAPC2, SNRNP40, SRSF4, ST3GAL3, STARD4, STAT5B, STK11, STK24, SUMF1, SUMO3, SYK, TAB1, TAF13, TAF1D, TAS2R46, TAX1BP1, TBCA, TBP, TFDP1, TGIF1, THBS1, TIMM13, TLE2, TLN1, TNFRSF21, TPR, TRADD, TRIM25, TRMT61A, TRPC4, TTC21B, TUBA1A, UBA52, UBB, UBC, UBE2L6, UFD1, UNG, VAMP7, VAPA, VIM, WIPF1, WNT3A, XIAP, XPO1, YES1, YWHAE

Column: pcbi.1004765.s016.xlsx-A_Reactome_gene_lists-POM121
Genes (400): ABCG4, ABCG8, ACADL, ACOT4, ADAMTSL5, ADCY9, ADRB1, AGK, AKAP13, AKT3, ALG3, AP2M1, APBB1IP, ARHGAP31, ARHGAP6, ARPC1A, ARRB2, ASB1, ATF1, ATP1B3, ATP2A2, ATP7A, ATP8B2, AVP, AVPR2, BABAM2, BCAS2, BCAT1, BLOC1S3, BRAP, C5AR1, CACNA2D2, CACNB1, CALM1, CAMK2B, CAMK2D, CAMK2G, CCKAR, CCL23, CCL27, CCND2, CD207, CD47, CDC26, CDC34, CDK5RAP2, CDK9, CDKN1B, CDKN2C, CENPC, CENPF, CENPN, CENPP, CEP162, CEP70, CES2, CHEK2, CHMP2A, CHMP4C, CHRNA5, CHST3, CISH, CLDN14, CLDN2, CLDN23, CLIC2, CMA1, COL4A5, COL4A6, COL5A1, COL9A1, COX8A, CSF2, CSK, CSNK1E, CSNK1G2, CSNK2A1, CTSZ, CUL1, CXCL11, CYP2A13, CYP3A5, DAB2IP, DAPK1, DAPK3, DCTN1, DCTN3, DEFB131A, DGKH, DIAPH1, DR1, DSN1, DST, DUSP16, DUSP5, DUSP6, DUSP8, DUSP9, DYNC1I2, E2F5, EFNB3, EGF, EIF4E, ELOVL2, EP300, EPHB6, ETFA, EXOSC6, FBXW11, FCGR2B, FGF18, FGF22, FGF23, FGF6, FSHB, FTH1, GAB1, GATA5, GBA2, GCNT3, GDA, GGT1, GHRH, GLI2, GLIPR1, GLP2R, GNA14, GNB3, GNB4, GNG11, GNG13, GNG3, GNG4, GNGT2, GNPAT, GPCPD1, GRB7, GRK1, GSTK1, GTF2A2, GTF2H3, GTF2H4, GXYLT1, GZMB, H2AC18, H2AC20, H2AC21, H2AC6, H2AX, H2BC11, H2BC12, H2BC13, H2BC15, H2BC17, H2BC26, H2BC3, H3-4, H3C1, H3C15, HACD4, HAUS2, HDAC2, HEY2, HLA-A, HNRNPH2, HNRNPL, HS3ST6, HSP90AA1, HSPA12A, HSPA6, HTR7, IFI30, IFT56, IGF1, IKBKG, INO80D, IP6K2, IRAK3, IRS1, ITGA2, ITGA2B, ITGB3BP, ITPR3, JAK2, JUN, KCNC1, KCNJ3, KCNMA1, KCNQ2, KDM4A, LAMC1, LAMTOR4, LCK, LCP2, LDLR, LMNA, LSM2, LYN, MAGOH, MAML3, MAN1C1, MAP2K6, MAP3K1, MAP3K14, MAP3K8, MAPK1, MAPK11, MAPK7, MAPKAPK3, MCHR1, MCM5, MED18, MFAP3, MGST3, MMACHC, MMP7, MRE11, MRPL38, MRPL39, MRPL4, MT-CO1, MTF2, MYH11, MYL9, NCBP2, NCK1, NCOA6, NDUFA10, NET1, NEU1, NRAS, NRBP1, NUP155, NUP210, NUP37, NUP54, NUP85, NUP88, NUP93, OR10P1, ORC2, ORC4, PABPN1, PAK2, PCNA, PDE1A, PDE1C, PFKFB2, PHF8, PIK3C2A, PIK3CG, PIK3R1, PIK3R4, PLCB4, PLCG1, PLEKHG5, POLA2, POLD2, POLL, POLR2E, POLR2F, POLR2G, POLR2K, POLR2L, POLR3B, POP5, PPARA, PPRC1, PREB, PRKACA, PRKACB, PRKACG, PRKAG3, PRKCD, PRKCG, PRKCZ, PSMA5, PSMA6, PSMA8, PSMB1, PSMB10, PSMB2, PSMB4, PSMB5, PSMB6, PSMB7, PSMB9, PSMC1, PSMC2, PSMC4, PSMC5, PSMC6, PSMD1, PSMD10, PSMD11, PSMD12, PSMD13, PSMD14, PSMD2, PSMD3, PSMD4, PSPN, PSTPIP1, QDPR, QTGAL, RAB1B, RAD21, RAD51B, RAE1, RAF1, RBP2, RBX1, RDH13, RHOA, RNPS1, RORA, RPA1, RPA3, RPL12, RPL18A, RPL19, RPL27, RPL28, RPL3, RPL32, RPL34, RPL36, RPL36A, RPS19, RPS2, RPS27, RPS27A, RPS6KA1, RRAS, RXRA, SCFD1, SDC3, SEC61A1, SEH1L, SERPINE2, SLBP, SLC11A2, SLC22A6, SLC26A2, SLC32A1, SLC6A15, SLCO1B3, SLCO2B1, SMAD2, SMARCA2, SMARCD3, SMPD3, SNAPC3, SNRNP48, SNW1, SP1, SRSF5, SSRP1, ST3GAL4, STARD5, STAT5A, STK11, STK26, STRADA, SUMF2, SUV39H1, TAB2, TAF1L, TARS1, TAS2R5, TBCB, TBP, TFDP2, TGIF2, THBS2, THPO, TIMM17A, TLE3, TLR1, TNF, TOP3A, TPR, TRAF1, TRIM24, TRPC5, TUBA1B, TYW1, UBA52, UBB, UBC, USP10, VAMP8, VAPB, VASP, VCL, WIPF2, XPO1, XRCC1, YWHAG, ZNF143
